Paper: PMC8383457
Gene lists read by software from the paper's tables and supplementary files (Rummagene). Names were converted to human gene symbols, whatever the organism studied; row order is not kept.

Column: Table2.xlsx-annotated_assays-HGNC_Approved_Symbol
Caption: Click here for additional data file
Genes (120): SLC6A13, SLC29A1, SLCO4C1, SLC22A7, SLC9A1, SLC9A5, NPC1L1, SLC22A11, SLC22A8, SLC36A1, SLC27A4, SLC6A9, SLC22A4, SLC5A1, SLC46A1, SLC26A3, SLC11A2, SLC12A2, SLC17A1, SLC25A6, SLC6A11, SLC19A1, SLC40A1, SLC6A3, SLC2A5, SLC37A4, SLC34A3, SLC6A12, MTCH2, SLC15A2, SLC6A7, SLC22A12, SLC6A1, SLC6A15, MPC2, SLC6A5, SLC16A7, SLCO2B1, SLC16A3, SLC18A2, SLC1A5, SLC23A2, SLC18A3, SLC13A5, SLC5A4, SLC16A8, SLC22A5, SLCO4A1, SLC13A2, SLC22A2, SLC6A4, SLCO1B3, SLC9A3, SLC33A1, SLC5A2, SLC22A3, SLC2A4, SLC13A3, SLC27A2, SLC8B1, SLC15A1, SLC8A1, SLC2A14, SLC1A2, SLC51A, SLC7A8, SLC22A1, SLC22A16, SLC27A1, SLC10A1, SLC28A3, SLC2A8, SLC19A2, SLC2A2, SLC2A9, SLC9A2, NPC1, SLC26A4, SLC7A5, SLC14A1, SLC34A2, SLC29A4, SLC2A3, SLC43A1, SLCO3A1, SLC5A11, SLC7A11, SLC1A4, SLC25A20, SLC4A7, SLCO2A1, SLC27A5, SLC28A1, SLC29A2, SLC16A1, SLC22A9, SLC25A3, SLCO1A2, SLC34A1, SLC1A3, SLC12A5, SLC2A1, SLC10A2, SLC6A6, SLC20A1, SLC26A9, SLCO1C1, SLC20A2, SLC1A1, SLC47A2, SLC11A1, SLC5A7, SLC28A2, SLC47A1, SLC6A2, SLC22A6, SLC18A1, SLC17A2, SLCO1B1, SLC25A5

Column: Table1.xlsx-electrogenic_SLCs-SLC_name; Table1.xlsx-electrogenic_SLCs-HGNC_Approved_Symbol
Caption: Click here for additional data file
Genes (115): SLC25A5, SLC10A1, SLC23A2, SLC5A10, SLC4A11, SLC6A20, SLC25A12, SLC15A2, SLC6A2, SLC11A2, SLC17A1, SLC8A2, SLC2A9, SLC1A2, NIPAL1, SLC6A8, SLC25A13, SLC25A4, SLC13A4, SLC41A1, SLC28A1, SLC17A5, LETM1, SLC6A15, SLC49A4, SLC6A13, SLC4A4, SLC38A2, SLC36A1, SLC22A3, SLC20A1, SLC25A27, SLC23A1, UCP2, SLC10A2, SLC25A14, SLC6A17, SLC6A3, NIPA1, SLC28A3, SLC6A5, SLC39A2, SLC26A9, SLC38A3, SLC6A6, SLC36A2, SLC6A14, SLC20A2, SLC2A13, SLC26A3, SLC1A4, SLC6A12, SLC38A4, SLC28A2, SLC15A3, SLC17A3, SLC18A2, NIPAL2, SLC5A2, RHCG, SLC7A1, SLC38A5, SLC22A1, SLC66A1, SLC5A12, SLC1A1, SLC15A1, SLC5A4, SLCO1B3, SLC13A5, SLC13A1, SLC5A8, SLC26A7, SLC32A1, NIPA2, SLC6A18, SLC41A3, UCP3, CTNS, SLC34A1, SLC6A11, MAGT1, SLC6A1, SLC1A6, SLC4A5, UCP1, SLC38A1, SLC5A6, SLC26A11, SLC6A19, SLC24A2, SLC22A5, SLC26A6, SLC5A7, SLC8A1, SLC29A4, SLC34A2, SLC1A7, SLC8A3, SLC24A1, SLC22A2, SLC10A6, SLCO1B1, SLC15A4, TMEM165, SLC25A31, SLC24A3, SLC5A1, SLC6A4, SLC18A1, SLC6A9, SLC13A2, SLC26A5, SLC13A3, SLC6A7
